Gene lists read by software from the paper's tables and supplementary files (Rummagene). Names were converted to human gene symbols, whatever the organism studied; row order is not kept.

Genes (7): AKT2 BRCA1 BRCA2 ERBB2 ERBB3 MDM2 PIK3CA
Column: bctt-17-253.nxml-Table_4-Actionable_Gene

Paper: PMC11911235
